Paper: PMC12307184
Source: Rummagene, which extracts columns of genes from supplementary tables. Genes are given as human symbols even where the study used another organism, and not in the table's order.

Column: Table2.docx-0-LNM_classifier_features
Genes (32): LAMB3 PDE5A FCHO1 ANKRD46 SFTPB LLGL1 GABRB2 SPOCK2 PTPRE ANKLE2 GBP2 KATNAL2 HGD ANXA1 LY6E ASAP2 DCSTAMP BMAL1 BID SFTPC RUNX2 MET ITGB8 TBC1D2 PDLIM4 PNPLA5 KCNAB1 DUSP5 SOX4 CYP1B1 EVA1A SORBS2
